Gene lists read by software from the paper's tables and supplementary files (Rummagene). Names were converted to human gene symbols, whatever the organism studied; row order is not kept.

Genes (5): C3, C4A, BRI3, C2, C5
Column: 41598_2025_Article_95976.nxml-Table_1-Unnamed_0

Paper: PMC11961577
